Gene lists read by software from the paper's tables and supplementary files (Rummagene). Names were converted to human gene symbols, whatever the organism studied; row order is not kept.

Genes (54): RAB1A, PPP1CB, TREM2, AMIGO1, KLF9, TAX1BP1, GPR22, COL5A1, ACTA2, RPL39, ADAMTS1, PPID, MYH11, PLTP, PTPRS, RPL35, DLL4, SMARCA1, RB1CC1, TRNT1, TOP1, GABRA2, DOCK6, CMPK1, STMN2, ITGB8, LIN54, RPL11, FBXL3, MATK, UBE2J1, VAMP7, PCDH7, JAG2, FLT1, TRAF7, EGFL7, CADM2, ELN, RPS24, MT-ND6, PFDN5, PCGF5, MINK1, CALB1, GNPTAB, NFYA, HSP90AA1, CD302, CLDN5, SUN1, PPIG, DGKB, DPP10
Column: mmc17.xlsx-8m_cortex-Genes
Caption: Supplementary Table 8

Paper: PMC6075941
